Source: Rummagene, which extracts columns of genes from supplementary tables. Genes are given as human symbols even where the study used another organism, and not in the table's order.

Genes (66): FLI1 CXCR4 FAS PF4 CD47 MCL1 GFI1B LEF1 JAK2 MYB TMOD1 CISH EPOR TAL1 GADD45A CCDC124 NOTCH1 CD44 GATA2 ECT2 SRD5A3 CD34 CDK6 ETS1 MEIS1 CD36 PAX5 PNMT ANK1 BMP2 FOXO3 CDK4 MPO PFKP NFIB SPI1 SH2D2A HIF1A CLU DDB1 CEBPA CNRIP1 EIF4EBP1 LOX DHRS3 B2M TGFB1 SOCS3 ADD2 BDH1 GATA1 CD9 CD38 RUNX1 CAVIN2 TUBB2A FHL1 PIM1 HPRT1 GADD45B CSF3R KLF1 RGS18 VWF TGFB2 GABPA
Column: 13059_2016_939_MOESM2_ESM.xlsx-Suppl_Table_1-Suppl_Table_1; 13059_2016_939_MOESM2_ESM.xlsx-Suppl_Table_2-Suppl_Table_2

Genes (67): LOX PF4 MPO DHRS3 TAL1 CD47 SOX4 RUNX1 TGFB2 SOCS3 CAVIN2 B2M ETS1 CNRIP1 KLF1 TMOD1 CD9 GADD45B CEBPA FOXO3 TUBB2A CDK4 NOTCH1 BMP2 SH2D2A FHL1 CD34 CD44 LEF1 TGFB1 CD36 NFIB PAX5 GATA1 CD38 CCDC124 MCL1 BDH1 SPI1 MYB GATA2 PFKP CXCR4 DDB1 VWF EIF4EBP1 ADD2 GFI1B HPRT1 PIM1 GABPA EPOR PNMT CLU HIF1A GADD45A FAS ECT2 MEIS1 FLI1 CSF3R SRD5A3 ANK1 CISH JAK2 CDK6 RGS18
Column: 13059_2016_939_MOESM2_ESM.xlsx-Suppl_Table_3-Suppl_Table_3

Paper: PMC4855892
